Source: Rummagene, which extracts columns of genes from supplementary tables. Genes are given as human symbols even where the study used another organism, and not in the table's order.

Genes (18): ADGRE1 AFF4 AJAP1 ATP11B CACNA1A CLEC14A EDIL3 ETFA FAT4 FOXL1 FSTL5 MAN1C1 PARD3B SI SLC25A44 SORD TCF4 VSTM2A
Column: v1.xml-Table_1-Gene

Genes (5): HLA-A POLR1H RNF39 SCAPER TAP2
Column: JAH3-15-e050327-s002.pdf-10-Unnamed_2; JAH3-15-e050327-s002.pdf-10-symbol

Genes (22): ATP11B CD52 FLOT1 GABBR1 GLMP HLA-A HLA-F MAN1C1 MCCC1 PAQR6 PMF1 POLR1H RNF39 SEMA4A SHROOM1 SLC22A5 SLC25A44 SMG5 THBS3 TMEM79 TRIM10 ZFP57
Column: JAH3-15-e050327-s002.pdf-11-Unnamed_2

Genes (21): ATP11B CD52 FLOT1 GABBR1 GLMP HLA-A HLA-F MAN1C1 MCCC1 PAQR6 PMF1 POLR1H RNF39 SEMA4A SLC22A5 SLC25A4 SMG5 THBS3 TMEM79 TRIM10 ZFP57
Column: JAH3-15-e050327-s002.pdf-11-symbol

Genes (10): FLOT1 GABBR1 HLA-A HLA-F HLA-G IER3 POLR1H RNF39 TRIM10 ZFP57
Column: JAH3-15-e050327-s002.pdf-12-Unnamed_2; JAH3-15-e050327-s002.pdf-12-symbol

Genes (23): ADGRE1 AGER BRD2 C19orf53 C4A C4B CYP21A2 ETFA HLA-DPB1 HLA-DQB2 HLA-DRB5 ISL2 NOTCH4 PSMB9 RNF5 SCAPER SKIC2 TAP2 TMEM266 TSPAN3 UBE2Q2 VWA7 YJU2B
Column: JAH3-15-e050327-s002.pdf-13-Unnamed_2; JAH3-15-e050327-s002.pdf-13-symbol

Genes (12): AK9 COG5 EPHA1 FGFR4 IGLL1 MPRIP PLD5 SFI1 TKT TLE6 ZNF225 ZNF716
Column: JAH3-15-e050327-s002.pdf-18-Gene

Genes (23): ADH6 ASB10 ASPHD2 C21orf58 C9orf50 CAPRIN1 CARD10 FBH1 HEPHL1 KCNS1 LMX1A LRRIQ4 MCM5 OR1S1 PSTK PTX4 RBM23 TKT TSSK6 YPEL4 ZFYVE16 ZNF136 ZNF714
Column: JAH3-15-e050327-s002.pdf-29-GENE

Genes (20): ABCA10 ACYP2 CALML4 CHRNB3 DHRS1 GABRR3 HAP1 HELB MTNAP1 OR5AC2 SIGLEC12 SLC25A13 SLC26A4 SNAI3 SYTL2 TLE4 TTC23L ZNF442 ZNF648 ZNF85
Column: JAH3-15-e050327-s002.pdf-30-GENE

Genes (20): BGN CBX1 CNN1 CSRP1 DSTN ENO1 FRZB ITGA8 LPP MYLK PFN1 PKM PLN PPIA RGS5 S100A6 SERF2 TLN1 TPM1 TPM4
Column: JAH3-15-e050327-s002.pdf-32-ACTA2

Genes (31): ABCA10 ABCA6 ABCA8 ABCA9 ABI3BP ADD3 C3 C7 CCDC80 CFD COX5B DCN FBLN1 FBLN2 FBN1 FYN GAS1 HSPB1 IGF1 IGFBP6 ITM2A MMP2 PLA2G2A PODN PSMA7 PTMS SCARA5 SERPINF1 SFRP2 TGFBR3 TSHZ2
Column: JAH3-15-e050327-s002.pdf-33-Gene

Paper: PMC13769613
